Paper: PMC6993409
Gene lists read by software from the paper's tables and supplementary files (Rummagene). Names were converted to human gene symbols, whatever the organism studied; row order is not kept.

Column: 13046_2020_Article_1528.nxml--Gene_name
Caption: study were synthesized by Generay Biotech (Shanghai, China), and their sequences listed in Table **2**  Primers used for qPCRPKM2HK2PFKFB1PFKFB2PFKFB3PFKFB4LDH-ALDH-BLDH-CHIF-1αAMPK-α1AMPK-α2AMPK-β1GLUT1β-actinPGC1PPRC1PPAR-αPPAR-γ
Genes (12): HK2, LDHA, LDHB, LDHC, PFKFB1, PFKFB2, PFKFB3, PFKFB4, PKM, PPARGC1A, PPRC1, SLC2A1
